Gene lists read by software from the paper's tables and supplementary files (Rummagene). Names were converted to human gene symbols, whatever the organism studied; row order is not kept.

Genes (1176): GAPDH, SSBP1, SEC23IP, GYG1, PAICS, NDUFS1, DPYSL2, ARF6, TBC1D2B, PRMT5, ZYX, PRDX4, OSTC, HNRNPC, EIF4B, INPPL1, AFG3L2, MYO6, TPP1, DRG1, EFHD2, SKIC2, RAB23, COL1A1, CARS1, PPP1R9B, DHX36, TPM2, XRCC6, FKBP9, PDLIM1, CRYAB, ATAD3A, SEC63, UBR4, H1-10, FBLIM1, ANXA11, SRP14, LAMC1, CCT5, RALY, RPS19, HTRA1, MACROH2A1, TRAPPC12, MXRA5, TFG, PGK1, EEF1D, RPS20, UBE2N, TUBB2A, SERPINE2, LGALS1, ACOT9, TMEM43, TFRC, DBN1, CNOT12, NOP58, PBXIP1, RPL35, SNRPB, IMPDH1, H2AX, RPL15, GSN, DEK, ATP6V1G1, LARP1, PTK2, PRPF19, MYLK, EEFSEC, CAPZA2, CDC42, MTCH2, MAT2A, EIF4A2, DVL3, PSMC6, BGN, CAVIN1, PSMD11, PABPC1, MAPRE1, RPS7, TAGLN2, RPL31, HSP90AB1, DES, CSRP2, GSPT1, UCHL1, PSMD12, PURB, DIP2B, DCTN1, LRRFIP1, SAMM50, RBM39, FKBP3, NSUN2, SPTLC1, LARS1, EPS8L2, NCKAP1, ACAD9, PNPLA6, MPRIP, HERC4, NUP155, IPO5, SEC13, DIAPH1, EEF1G, KRT2, AP3D1, ACO1, NEK9, HP1BP3, ARHGDIA, PACS1, RBMX, CDC37, SEC24C, RPS8, DDX23, TCOF1, PICALM, PRKDC, CCT2, MRPL22, RPL23, TCIRG1, EIF4G3, PPFIA1, ACAT1, GYS1, FLNB, PKM, HADHA, HNRNPAB, VCP, CCT8, PLOD3, SRSF7, UGP2, H1-2, TNS3, SYNE1, RPS4X, CNN1, OGDH, EIF3E, WASHC5, PSAT1, CLPTM1, PRKACA, CAPN1, MYL9, TRIM25, ATP2A2, RTRAF, RPS10, OPA1, PABPN1, H1-0, GSR, PSPC1, CLTA, STT3A, RIC8A, NCLN, DDX1, SLC25A12, ARPC2, NDUFS3, TXLNA, PFKL, CALD1, DARS1, RPS17, AHCY, LACTB, SLC25A1, SRSF6, TPM1, POLR2E, ARPC1B, GIGYF2, VAT1, RRAS, PDIA6, CAMK2D, TBK1, ARL1, EEA1, RALBP1, MIA3, BUB3, NIBAN2, EIF5B, CTSD, FERMT2, GLIPR2, KRT18, SERPINE1, ERLIN1, GAA, HK1, PSMD3, SRM, ANXA6, HSP90AA1, OCRL, TCP1, RPLP2, PXN, TMA7, LTA4H, NEDD4, RPS3A, SRRM1, CDC42BPB, DYNC1H1, FN1, PABPC4, CARM1, MOGS, PDIA4, FYCO1, CUL3, ANXA2, RAB1B, RPS23, GBE1, PRDX3, SPCS2, MATR3, RPL35A, DLD, STRN3, HNRNPD, ACSL1, ETF1, FHL2, STAT2, PDLIM5, COL15A1, MAP2K2, HSPB6, CLTC, FAP, AP1G1, SPAG9, SUB1, IMMT, RUVBL1, ANXA1, MRPS22, TES, PDIA3, ANKFY1, CCT4, LMOD1, EIF3K, SYNCRIP, EHD2, CTSB, PCMT1, SNRPD2, GBA1, KRT1, OSBPL8, SDC1, CBR1, CPSF6, UGGT1, RPL10A, RASA1, ARF4, CD44, PHB2, DNAJC10, PHB1, SERPINB6, DDX5, NDUFV1, AHNAK, RNF213, ARHGAP1, DPP4, SMARCA4, RPL19, PSMC2, KTN1, FBL, SRRT, CTNNB1, IDH3A, TWF1, CD248, MRPS26, SEC24A, CHTOP, ADH5, NDUFS5, MTCH1, EIF4E, RCN1, RPS16, CAVIN3, RPL7A, NME2, GBP1, HSD17B4, COPB1, CRTAP, CMPK1, PSMC5, BAG2, KHSRP, AAK1, YBX1, ACLY, XRCC5, CPT1A, HARS1, DLST, H2AZ2, BAG3, RAC1, RECQL, RPL24, ECHS1, ALDH1L2, ARL8B, SFPQ, SRPK1, NPTN, SSR1, HNRNPL, TRIP6, RBM8A, PLOD2, ASS1, FLNC, APMAP, ADD3, ENAH, ATP5F1B, LAS1L, RPL5, FKBP15, TAF15, TSLIG3B, ACTR2, ACOT7, RPS26, TLN2, SERBP1, PLOD1, CLTB, ALDH18A1, ATP1A1, A2M, SH3PXD2B, MARCKS, PRPF8, OTUB1, DOCK7, CNN2, HNRNPF, FBN1, S100A11, FKBP10, SMC3, SRP72, ERLIN2, RUFY1, MYOF, STT3B, FTL, PRKCA, STOM, CPNE3, GOLGA2, TARS1, PUM1, ALDH1A1, AP2A2, LIMS1, HSD17B10, CALR, RPL28, YWHAG, DNAJB1, KRT16, RRP12, RAB5C, KRT10, SSR4, PRPF3, MTHFD1L, EPRS1, MACF1, FILIP1L, TXN, PRPF6, RPL13A, MVP, ACTC1, GREM1, COL8A1, CALU, DCTN2, RNH1, FAM114A1, KRT9, HDLBP, TXNRD1, RPS5, H2BC21, TRAPPC11, PPP1R18, STAT1, TPM4, SNRPF, SART3, NXN, RPL14, SPART, PDLIM7, SEC22B, IGFBP7, DPYSL3, SHMT2, NT5C2, CKAP4, ACTN4, HNRNPUL2, CD63, MYCBP2, NACA, LASP1, NEXN, KRT6A, COPG1, RPL3, SCFD1, S100A6, ATP5PB, GIT2, MYO1B, EIF3L, RPS11, CNOT1, EML4, ATP2B4, UACA, BIRC6, ERGIC1, VASP, EIF2B5, NUCLEOLIN, ILK, HNRNPA1, KANK2, HNRNPA2B1, SNRNP200, MAP4, AGO2, HYOU1, MGST3, IGF2R, RO60, PAPSS2, IQGAP1, ITGB1, IARS2, LMNB2, RPSA, PARP1, HNRNPH1, THBS1, CNP, METAP2, DDX21, SF3A1, COL14A1, COL6A3, PAWR, ERAP1, THY1, ERC1, FXR1, CPSF1, DDOST, PPP2R2A, NPM1, SGPL1, HSPA9, DSP, AP1M1, CIRBP, PDGFRB, RAB7A, CORO1C, CTPS1, STAM, DRG2, RPL18A, THRAP3, RAB32, PSMC1, USP9X, KPNB1, LMNB1, PSMA7, TRA2B, GSTO1, AIMP2, CAPZA1, DAPK3, ANTXR1, DCTN4, CAST, RHOC, MGST1, P4HA1, PDHB, RBBP4, HNRNPA3, PPP1R12B, PRKD1, CASK, TPM3, NES, P3H4, RPS15, SLC12A4, TUBB3, PDLIM2, RPS6KA3, TMTC3, PFAS, PARVA, API5, PHLDB2, SLC25A6, SND1, PSMD13, TPR, UBA6, SLC25A5, G6PD, TJP1, CSRP1, CHCHD3, CKAP5, P3H1, VDAC1, HSPD1, SSB, PLCG1, SF3B3, EEF1A1, RHOG, ROCK1, VCAN, RPL36AL, RPL8, COPS4, RPL9, RPL6, RPL22, PURA, HDAC2, RPL36, MRC2, CAP1, MMP14, SEC31A, ROCK2, DDX3X, PDIA5, COPA, MMUT, SPCS3, STRAP, CTSK, COPB2, RPL34, MYO1E, MAP4K4, RPS25, PSMA5, GOPC, NARS1, HIP1, TPI1, TCEA1, DOCK11, APPL2, ANPEP, TGM2, UGDH, CUL1, ABCE1, STAU1, PPFIBP1, DNM2, NAA15, NEMF, MRPL13, COLGALT1, ADD1, NUDT21, SULF1, PML, MYO1D, HUWE1, SRPRA, PCK2, U2AF2, RPL37A, EPS8, RAP1B, TOP1, EIF4G1, MTREX, SRSF2, HNRNPH3, PLS3, SRSF9, FUS, PGM1, PRKRA, RPS3, IGF2BP2, CNN3, IPO9, MRPL38, HNRNPUL1, DDX27, COL6A2, EMILIN1, LIN7C, HMGA1, LGALS3, RUVBL2, PYGB, SPTBN1, ALYREF, KCTD12, CAD, AP1B1, GPX8, VDAC2, DHX29, DLG1, RAI14, OLA1, SLK, COL3A1, EIF4E2, MYO1C, SUPT16H, TIMM50, ANXA5, RANBP2, DYNLL1, ILF3, SDC4, PRDX5, EPS15, TRIM5, LMO7, TMED10, MAP1B, IARS1, CLIP1, SF1, EPHA2, SEC23A, TRIM28, PSMD9, WDR3, GOLGB1, HSPA4, DYNC1I2, DHX30, RBM3, GLB1, COL12A1, ATP2B1, TGFB1I1, COL6A1, FARSA, CCT6A, SF3B1, HGS, NAT10, TIMM44, TSLIG3A, EIF4A3, SLC25A3, CSNK1A1, SH3BGRL3, RDX, PHGDH, IKBIP, NPEPPS, H2BC13, SNTB2, NUMA1, UTRN, EIF3F, ATP5PO, TSG101, TNPO1, SSRP1, ILF2, BCLAF1, AGL, HSPH1, TUBB4B, GLG1, FBLN2, TNC, CTTN, IFIT5, RPS15A, AMPD2, RPS6, DUSP3, POSTN, COX6C, LMNA, TOM1, ERP29, RAB11B, TRIOBP, PIK3R4, FLNA, OXSR1, GPX1, PPP1CB, G3BP1, MAPK1, ATP5MF, CDC42BPA, HSP90B1, MIA2, PPP1R12A, CAV1, LIMA1, EFTUD2, VPS29, P4HB, PSMA6, AARS1, EEF2, PGM5, MBNL1, SCYL1, MDH2, RAN, ASPH, RPN1, TRIO, EFHD1, RPL4, SKIC3, FUBP3, ARHGEF2, DPM1, CCT3, WDR1, VIM, PRDX6, EIF3A, NEFM, EIF2S1, NDUFS2, AIMP1, LRRC47, KPNA6, MDH1, HNRNPR, ACTB, GNAS, ALDH1B1, IFI16, GOLGA4, PACSIN2, PDLIM4, TUBA1A, HNRNPA0, EEF1B2, PARP9, MOV10, LRPAP1, ATP5MG, PRKAG1, TOLLIP, DLAT, ATP5F1A, EIF3H, SUN1, ITGAV, ANKRD28, IDH2, EIF2S3, MAP2K1, GSK3B, YWHAZ, FARP1, LRRFIP2, CSDE1, GOLGA3, SPECC1L, PGM2, ACSL3, PTK7, INF2, ESYT1, ABCF1, PCBP1, POP1, CLIC1, PPIB, PRDX1, TUBB6, SRRM2, SMARCC2, HSPB1, SORD, CYB5R3, YWHAE, IDH1, UBA1, IMPDH2, RACK1, DNAJB11, PFN2, PAFAH1B1, GDI2, RPS2, SRSF3, EIF3J, PALLD, ACADVL, LRPPRC, RAD50, LONP1, RPL38, EIF4A1, PFKP, CAPRIN1, TAOK1, PRPF40A, FSCN1, LDHB, DBNL, NOP56, SORBS1, DST, SEC11A, LAMB1, DCD, CCDC6, TNS1, XPO1, EPN1, GART, RPS27, HNRNPH2, CDH11, EPS15L1, TUBA1B, GNA11, EIF3G, VPS35, FAM120A, TARDBP, EMC1, KRT14, FASN, CSPG4, PPP1CA, TRA2A, GPC1, AP2M1, PTPN23, AGRN, MTHFD1, TMED9, TLN1, GANAB, RTCB, GSTP1, PPIA, LPP, YWHAH, EMD, P3H3, SEC24B, EIF4H, STXBP1, CTNNA1, RSL1D1, SLC16A1, SLC25A11, HSPA5, PTPN11, VPS13C, AP2A1, KIF5B, CCAR2, FLII, PRMT1, PYGL, WARS1, PRKCSH, MEST, RPN2, PDAP1, LRP1, AP2B1, DSTN, WDR36, FLOT2, IKBKB, RAB10, AKAP12, KRT5, TAGLN, SRP68, ATP6V1E1, PSMC4, RPL30, EPB41L2, SERPINH1, SACS, KPRP, TBL2, SAMHD1, PSMC3, NONO, EIF4G2, PXDN, ARCN1, ACBD3, VPS18, ASCC3, PPME1, DKC1, PRDX2, HSPG2, RPLP0, ACAA2, ALDH9A1, RBM25, COL1A2, RARS1, HSPA8, STAT6, ACTR1A, ERH, ENO1, MT-CO2, CYFIP1, RPL12, SRSF1, UQCRC2, GFPT1, RPL11, YARS1, NAP1L1, PFN1, POLR2B, PRP4K, MSN, TUFM, CCT7, EIF3D, VARS1, HNRNPM, ALDOA, MTA2, ADAR, PHLDB1, FKBP1A, RPS13, RPL10, GNB1, PGM3, ATP5F1C, HNRNPU, SNX6, KDELR2, PA2G4, HSPA2, GCN1, OSBP, KARS1, DCTN3, DHX9, TMOD3, PGAM5, CAPN2, MAP4K5, SNX9, RPS9, DDB1, H1-5, PRKAR2A, RPS12, SDHA, BLVRA, PGD, TPP2, TKT, ALDH16A1, ACTR3, NEK7, MAP1A, HADHB, COL18A1, PCBP2, COPG2, IPO7, AP3B1, AKAP13, SDC2, KIF3A, NAGK, DDX17, UGGT2, COTL1, NXF1, HMGB1, CLIC4, NUP93, NSF, UQCRC1, CPNE1, SNX18, MAGT1, RNPEP, PDCD6IP, USO1, PYCR1, FLOT1, UPF1, GLUD1, EIF3B, NFIX, SH3GL1, ACTN1, CSTB, OPTN, KLC1, RSU1, PPIC, CTNND1, DYNC1LI1, PARP4, FTH1, RPS21, PSMD2, MYBBP1A, XPOT, EIF3I, SYNPO2, GNS, CMAS, JUP, SPTAN1, LDHA, EZR, SMCHD1, MYO18A, LMCD1, PTGR1, EIF5A, CAPZB, PLCB3, GGCX, EHD1, UBE2M, ELAVL1, CANX, FBLN1, CUL5, CAPNS1, RPL26, CFL1, ARPC3, PPP1R12C, MYH9, SH3BGRL, COPE, TOP2B, PLEC, TGFBI, UBAP2L, PFKM, GNL1, CAND1, RAB6A, RPL27, PRKAA1, FAU, EIF2S2, SMC1A, ATP6V1B2, VPS16, ITGA11, RPL7, SNRPD3, TUBB, RPS14, RBM14, FARSB, EIF2AK2, DHX15, SMARCA1, APEX1, STAT3, DNAJA1, LAMP1, MYH10, CTSA, P4HA2, RPL13, AGO1, SFXN3, LAMP2, MYO9B, YWHAQ, PTBP1, EXOC4, HNRNPK, SF3B2, STIP1, VCL, DNAJC13, CUL4B, SEC61A1, DDX6, LRRC59, KIF2A, MICAL1, RRBP1, THBS2, YWHAB, PRKACB, KHDRBS1, PDCD11, PSMD1, RPS24, FNDC3B, SCARB2, RPL18, RRAGD, HNRNPDL, GNAI2, PANK4, SEC24D, ARF1, AHNAK2, FHL1
Column: 1866-1955-6-36-S2.xls-ALL-Unnamed_0
Caption: >1,300 HESC proteins demonstrating that several of them were affected by PIF (Additional file **2**)  Additional file 2PIF effect on HESC global proteome in comparison with vehicle-treated control. HESC were exposed to PIF for 24 h. Subsequently, the cells were collected, washed, and media extracted, and proteins were analyzed by semi-quantitative mass spectrometry. Data was analyzed by comparing PIF treated vs. control, where p < 0.05 was considered statistically significant  Click here for file

Genes (5): FUS, ZFHX3, ELAVL2, SYNJ2BP, HIPK2
Column: 1866-1955-6-36.nxml--HESC
Caption: a network. The hub enables to define the number of interactions among genes. Table **7**  Interactome analysis of PIF-induced hubs of genes more and less than twofold in both HESC and FTDC as it is related to protein function analysisHUBPEA3STAT3c-RelCDK1UGT1A6UGT1A1Beta-fodrin

Genes (17): RAC1, EPHA5, SMAD6, ANGPT1, EGF, SMAD2, KREMEN1, ACVR1C, SMAD1, INHBC, PPP2R2C, CSNK2A1, STAT3, AKT3, PPP2R1B, SOX17, RAP1A
Column: 1866-1955-6-36.nxml--Unnamed_2

Genes (8): SEMA4D, SEMA3C, CDC42, PDGFC, EPHA5, SEMA3D, SEMA6A, SEMA4C
Column: 1866-1955-6-36.nxml--Axonal_guidance_signaling_9_20E_-_02

Genes (6): PTEN, ERBB3, PRKCB, PDK1, AKT2, ERBIN
Column: 1866-1955-6-36.nxml--Synaptic_long-term_potentiation_7_46E_-_02

Genes (5): GRM1, CAMK2D, CREBBP, PRKCB, CAMK2B
Column: 1866-1955-6-36.nxml--Synaptic_long-term_depression_4_84E_-_02

Genes (5): PIK3CA, GRIK2, BCL2, RAB5A, GRIK5
Column: 1866-1955-6-36.nxml--Oxidative_phosphorylation_3_47E_-_02

Genes (7): CASP8, CREBBP, AKT2, PIK3CA, GRM1, PRKCB, HDAC9
Column: 1866-1955-6-36.nxml--Unnamed_10

Genes (5): CYB5A, NDUFA5, NDUFA10, PPA2, ATP6V0D2
Column: 1866-1955-6-36.nxml--Unnamed_12

Genes (14): CLTC, TCERG1, AKT3, DPYSL5, EGFR, CDK5R1, RAC1, RPH3A, PPP3CA, CSNK2A1, SLIT1, SNCA, ROBO1, BCL2
Column: 1866-1955-6-36.nxml--Amyloid_processing_8_33E_-_02

Genes (10): CDK5R1, DOCK1, RAC1, GRIK2, AKT3, POLR2J2, SLC1A2, EGF, SEMA6D, RAP1A
Column: 1866-1955-6-36.nxml--Huntington_s_disease_signaling_7_69E_-_02

Genes (7): PPP2R2C, BDNF, EGFR, AKT3, EGF, PDK1, ADAM17
Column: 1866-1955-6-36.nxml--Axonal_guidance_signaling_5_75E_-_02

Genes (5): CDK5R1, PPP2R1B, NRP1, GNA12, GUCY1A1
Column: 1866-1955-6-36.nxml--Neuregulin_signaling_1_16E_-_01

Genes (5): EPHA5, PPP3CA, ARHGEF12, AKT3, GLI2
Column: 1866-1955-6-36.nxml--Unnamed_8

Genes (6): UGT1A1, STAT3, ETV4, UGT1A6, ELAVL2, CDK1
Column: 1866-1955-6-36.nxml--Unnamed_3

Paper: PMC4470351
